Gene lists read by software from the paper's tables and supplementary files (Rummagene). Names were converted to human gene symbols, whatever the organism studied; row order is not kept.

Genes (12): AGR2, CA12, ESR1, FOXA1, GATA3, MAGED2, MLPH, SLC39A6, SLC44A4, SPDEF, TBC1D9, XBP1
Column: peerj-07-7515-s003.csv--characteristics
Caption: ten genes adjusted for stage and grade also indicated significance, which were listed in **Table S1**  Multiple regression of genes in blue modulesAdjusted by stage and grade  Click here for additional data file

Paper: PMC6730536
